Paper: PMC12804616
Gene lists read by software from the paper's tables and supplementary files (Rummagene). Names were converted to human gene symbols, whatever the organism studied; row order is not kept.

Column: main.nxml-Table_1-Core_matrisome
Genes (21): FBN1 LAMB1 EFEMP1 LAMC1 EMILIN1 FGB IGFBP7 LAMA5 FGA ELN FN1 TNC NID1 VTN LAMA4 LAMB2 NID2 POSTN FGG FBLN2 VWF

Column: main.nxml-Table_1-Matrisome-associated
Genes (16): COL5A3 COL4A5 COL14A1 COL6A2 COL12A1 COL3A1 COL6A1 COL1A1 COL5A1 COL4A2 COL1A2 COL4A1 COL5A2 COL2A1 COL8A1 COL6A3

Column: main.nxml-Table_1-Unnamed_2; main.nxml-Table_2-Unnamed_2
Genes (5): HSPG2 LUM DCN BGN ASPN

Column: main.nxml-Table_2-Core_matrisome
Genes (20): LAMB1 POSTN FN1 FBLN5 FGB NID1 FBLN2 NID2 LAMC1 EFEMP1 VTN EMILIN1 EMILIN2 ELN LAMB2 LAMA5 LAMA4 FGA FBN1 FGG

Column: main.nxml-Table_2-Matrisome-associated
Genes (14): COL1A1 COL5A3 COL3A1 COL5A1 COL4A5 COL14A1 COL6A3 COL4A2 COL1A2 COL6A1 COL6A2 COL5A2 COL2A1 COL4A1

Column: mmc2.xlsx-S2A_Complete_MS_dataset-Gene_symbol
Genes (190): GNAI2 HBB PDLIM7 PDLIM1 PCK2 ATP2B1 CRIP2 MYH10 EMILIN2 HNRNPC LMOD1 MMRN2 COL18A1 CKB LGALS1 VCL MYH11 RNASE3 NUCLEOLIN PLIN1 HBA2 STAT1 DES COL4A5 S100A10 HSPA1A VTN CAV1 TNS1 CALD1 PLEC TUBA1B H2BK1 LIPE ANGPTL2 HNRNPA3 KRT8 FLNA LAMB2 KRT5 GNAT3 PC COL1A2 NID1 ANXA1 PSAP ANXA2 HNRNPK FBN1 FGB LAMC1 COL28A1 FBLN2 SPTAN1 ALDH4A1 KRT15 POSTN DPYSL2 TNC LASP1 COL6A1 INA EFEMP1 COL5A3 CMA1 MYH9 PLIN4 LUM SUCLA2 PTGDS HSPB1 SRPX HNRNPCL2 TGFBI SUCLG2 BGN AMBP IGFBP7 HNRNPH1 NPM1 TPR ACADM ACTB SORBS2 SERPINA1 IGLL5 ACTN1 HNRNPA2B1 HPX APCS LAMA4 LAMB1 ACTA2 H2AC17 NID2 H2BC12 FBN2 LAMA5 ANXA8 DCN ALB ACTN4 COL1A1 IGK ASPN GNAI1 FGA TLN2 TNXB COL5A1 COL14A1 SORBS1 FGG WDR1 TUFM PHGDH COL10A1 KRT2 TAF15 PRDX1 COL11A2 FLNC TTN COL4A1 TUBB CLU AHNAK KHSRP ATP5F1A COL5A2 BCAM ADH5 SYNPO2 HNRNPR THBS1 COL3A1 VIM MYO1C ADH1B VWF COL2A1 CNN1 LMNA TUBB4B CAVIN1 CPA3 C3 FUS TAGLN ACTBL2 KRT10 COL8A1 PPL EMILIN1 FBLN5 A2M MYLK COL6A2 LAMA2 H4C16 LOXL1 COL21A1 SPTBN1 FN1 TLN1 MATR3 NEFM COL11A1 RPS3 CAVIN2 HSPA9 NEFH KRT19 TGM2 NUMA1 ALDH6A1 HADHA COL6A3 COL4A2 ELN GNAL ASS1 C4A COL12A1 FASN RAP1B HSPG2 FLNB TF EEF1A1

Column: mmc2.xlsx-S2C_ECM_profile_Mesentery-Gene_symbol
Genes (49): LAMB2 COL1A2 NID2 COL4A1 ELN COL8A1 FBN1 BGN COL6A2 FGB LOXL1 LAMA5 TNC COL6A1 EFEMP1 LAMA4 POSTN FGG COL1A1 ANGPTL2 FGA LAMC1 FBLN2 FN1 COL3A1 ASPN VTN TGM2 LGALS1 HSPG2 AMBP COL2A1 IGFBP7 COL12A1 COL5A3 COL5A1 LUM DCN VWF COL14A1 COL5A2 COL4A5 EMILIN1 ANXA1 COL6A3 S100A10 NID1 COL4A2 LAMB1

Column: mmc2.xlsx-S2D_ECMprofile_Omentum-Gene_symbol
Genes (48): LGALS1 ELN EFEMP1 S100A10 LAMB2 COL5A1 COL6A1 DCN COL1A1 COL1A2 ANXA2 FGG LUM COL4A2 ANXA8 COL6A3 AMBP POSTN FGB COL6A2 FBN1 VTN FN1 COL14A1 ASPN ANXA1 FBLN2 LAMB1 FBLN5 EMILIN2 NID2 ANGPTL2 COL3A1 COL5A3 COL2A1 COL5A2 LAMA5 COL4A1 TGM2 BGN EMILIN1 NID1 COL4A5 HSPG2 LOXL1 FGA LAMC1 LAMA4

Column: mmc2.xlsx-S2E_Matrisome_prot_LFQ-Gene_symbol
Genes (65): LUM TNC FGG TGM2 ANXA8 ELN COL3A1 EMILIN1 FBLN2 BGN TGFBI VWF ANGPTL2 LAMA2 AMBP LAMB1 THBS1 COL28A1 FGA COL14A1 VTN FBN1 COL18A1 SRPX COL4A2 COL1A2 LGALS1 HSPG2 EFEMP1 TNXB SERPINA1 EMILIN2 COL8A1 FN1 LAMB2 MMRN2 HPX NID2 LAMA5 LOXL1 NID1 ANXA2 COL6A3 COL6A2 ASPN LAMA4 COL6A1 COL10A1 FBLN5 COL5A1 IGFBP7 FGB COL21A1 COL12A1 COL2A1 COL1A1 ANXA1 COL4A5 DCN COL5A2 COL4A1 S100A10 COL5A3 POSTN LAMC1
